Paper: PMC8969279
Gene lists read by software from the paper's tables and supplementary files (Rummagene). Names were converted to human gene symbols, whatever the organism studied; row order is not kept.

Column: 40164_2022_271_MOESM3_ESM.xlsx-Hoja1-Ensembl_ID
Caption: a scarcity of several exons. A bioinformatic analysis identified 1,859 unambiguous exons (Additional file **3**)  Additional file 3: Table S2. List of differential usage of exons from RNA-seq
Genes (851): TRAPPC8, PPIG, MIA3, RANBP2, ATP8B2, XPO6, CELSR2, PTPRE, INTS2, SREK1, SPEN, INPPL1, CNOT6L, FRYL, FBXW7, PCNT, CRLF3, CCDC136, POM121, MDC1, DIAPH3, STRN, TRERF1, TOP2A, UBR3, TNKS2, PHRF1, FANCI, DNM2, MYBBP1A, CLSTN1, SKIC3, SHISA5, NCOR1, FYCO1, SFXN2, PCM1, WASHC5, USP40, TLE3, FANCL, SCN9A, IQCE, SCAF4, BCLAF1, PIGN, SENP6, MAP4K5, RUFY3, NECTIN3, RICTOR, RC3H2, LLGL1, FLNA, NBEAL2, SRBD1, VPS13B, DOCK9, TTC28, NFKB1, UBR2, TRIM62, COL6A2, LTN1, MX2, CEP126, UTP20, ZBTB10, EEIG2, SIPA1L3, LRRFIP2, CEP164, KNTC1, CROCC, HIPK2, SFMBT2, LATS1, HERC1, KANSL3, SSB, EFL1, PLXND1, LRRC42, NSD1, BPTF, NPAT, ANO6, SH3BGRL2, KIDINS220, NUP155, DCAF5, PKD1, BHLHA15, PTPRF, INPP5B, KMT2A, CEP290, GPS1, MOV10L1, USP12, ZFP90, SLC10A7, ITSN2, NBPF1, BCOR, EDRF1, RC3H1, HNRNPAB, ATG16L2, NFATC2, ATRX, CREBBP, REV3L, ROCK1, MFGE8, MTCL2, MZF1, SIN3A, RELL1, MAP1B, SCAF11, ZC3H13, KATNIP, SSH1, CPNE8, ZDHHC5, IKZF1, KLF13, AFAP1, MYO6, BIRC6, DSTN, GAPVD1, KDM2A, POC5, INTS4, HECTD4, PRPF38B, STAG1, TMEM132A, ISG20, RERE, HSPA14, GNAS, EML6, BANK1, SMCHD1, MIB1, USP34, NCAPD2, CHD6, PLEKHG4B, GORASP2, UBE3A, DOCK6, PPP4R3A, PPRC1, DIP2B, LAMTOR4, PLXNA1, PCNX1, TRPS1, CAMTA2, CBX6, CARNMT1, MIDEAS, CRYZ, WAPL, REST, TMCC1, RBL2, ZBTB4, IFT81, RUSF1, PAM, ALCAM, ANKRD26, ANKS1A, CTDP1, MYH9, MED14, CDK12, DDX24, FERMT1, TSR3, URB1, MDN1, WDR90, DIP2C, DNAJC13, NIPAL3, RNF213, ALS2, MYH10, MBD1, FAM91A1, AKT1S1, CMTM3, PDCD6IP, THADA, BLTP1, STX17, PDE3B, MKI67, KMT2C, UNC13B, DHPS, UBR1, HNRNPH3, XIAP, ARID2, KIF23, TMEM131, ITGA4, NUP214, DESI1, GALNT3, NUMA1, PFDN5, MYO5A, SCRN1, TP53BP1, BIN1, PPP1R13L, SNAPC3, MED13, DIPK2A, MEGF8, SYNM, EXOC7, BTAF1, PPM1M, DSTYK, PIK3C2B, FAM161A, TMEM64, MGA, ARHGEF2, FAM76B, MRRF, NEIL3, PPP1R12A, ISYNA1, AHI1, SNX1, CLBA1, AQR, ZNF205, ZNF646, ZHX3, TTC14, HAUS6, DOCK11, PRRC2C, EPG5, PBRM1, CTCF, CARMIL2, WWC3, NUTF2, RALGAPB, SRSF11, IQGAP1, DYNC1H1, TASOR2, UXS1, DSG2, UTRN, TLK2, POLR1A, PKNOX1, MED1, ZNF106, SIPA1L2, GCC2, MINDY1, TUT4, SMARCA2, MARF1, PSME4, ACVR1B, WDFY3, RIF1, RNF40, MYO9A, COX10, ADGRA2, LAMC1, EHBP1, SOS1, MARK3, ZFC3H1, DGAT2, MYCBP2, ABCA7, CEP152, SEC16A, PUM2, ZNF532, KIAA0586, SNF8, FLNB, SEC23B, PHIP, FBXO11, CHD9, SCAPER, PROS1, COX20, NKTR, CELSR1, PTPRK, ADCY9, PSMD1, TIAL1, ZGRF1, MTCH1, KDM6B, UBIAD1, ZYX, CAPN7, CSK, DDX20, SETD2, ABCC1, PHLPP1, LIG1, LZTS3, JMJD1C, PRKDC, SON, MON2, NUSAP1, NCOA6, PRKCB, APOBEC3B, IPO5, SLC25A40, SYNE1, NUBP2, CUX1, SNX30, IRAK4, SMC6, ARFGEF2, YIF1A, MGAT5, SLC35F1, PHF3, TEP1, CHD8, USP24, FBXO21, ARID4A, RNF146, NIBAN1, FLII, USF1, B4GALNT1, CUL3, SF1, KDM3A, GREB1, ATP11C, DMXL1, UBE2N, NOTCH1, ABCC10, PUM1, ZNF121, NAGK, RASSF3, NEMF, CCDC43, NEK4, TMTC1, DYNC1LI2, EP400, ZFYVE26, TAF8, PLEC, SPTAN1, PARP8, MAST3, ITGA6, ATG2B, RAPGEFL1, TXNDC11, GGA1, KNL1, PYROXD1, RABEP1, TUG1, ATXN2, ZNHIT1, LRRC14, ANKRD17, ANKRD11, ASXL2, GYS1, TMEM33, POLQ, FAIM, OSBPL3, ZFP69, ZBTB21, RNF20, NEU1, HSDL2, HSPA4L, R3HDM1, TCAF1, CRYBG3, GMIP, TULP4, UBR5, WDR26, CPD, ALMS1, BLTP3A, ZNF266, PRKD3, RB1CC1, KAT6B, CPE, NSD3, HEXD, UROD, TAF1, MCUR1, LRIG3, DCAF6, SHOC2, GCLM, RAPGEF5, KIAA1671, COPZ1, CRELD2, TRIO, UBE2J2, ZNF641, PTPN13, PPP1R9B, MTHFR, LONRF1, TMEM229B, SNX27, NLE1, SLC25A14, FARP2, XRN1, MATR3, HPS4, RAPGEF4, UBA6, HECTD3, HECTD1, UGGT1, ACAP3, HNRNPA1, ARHGAP25, CIC, IMPA1, EMILIN1, NARF, CDON, UQCRC1, PIK3CD, PHF19, VPS13A, INO80, MED23, ANKRD52, IGF2R, NEK1, AKAP13, GLI3, ADA, SEMA4B, TTC31, RBM39, RAB11FIP2, ITGA3, DUSP6, AHCTF1, CNOT8, NELFCD, ASCC3, ATP1A3, MAPK8IP3, IGHMBP2, SEPTIN11, REC8, INPP5F, TRPM7, RDH10, HEATR5B, LLGL2, PRR14L, KIF3A, CEP170, AP1G1, CNOT4, CPSF3, PSMA5, ZEB1, ATOSA, QARS1, NAA25, HMBOX1, THBS3, PLAAT3, TCERG1, CC2D1B, DENND4A, CAMK2G, CLASP2, DCXR, ARPC5L, NUP205, PLXNB2, MALT1, OTUD4, THOC2, FANCM, HUWE1, HTR7, TAFAZZIN, SETX, SLC9A9, B3GALT1, PRPF8, SPA17, EIF4G1, COLGALT2, LRPPRC, NPC1, SCN3A, CPNE3, KANSL2, ORC6, PKP2, ENPP4, CACUL1, GUK1, PDS5B, DST, OTUD5, KRAS, CEP295, CALM3, LAMP1, AFF4, NUP37, HNRNPDL, GAR1, SLC35F2, AGTPBP1, RNH1, KCTD6, SPTBN1, ATR, DOCK8, EYA3, USP13, EIF2AK4, EXPH5, CARM1, NLRC3, FAM168B, IGSF3, MRPL19, BAZ1A, FKTN, ERC1, TNIP1, STYX, DTNA, EEF1D, JAK1, CDC42BPA, MTOR, CUL5, VPS13C, COA1, SMARCD2, QSER1, TSPAN17, CPEB2, GOLGA4, ASPM, CNTRL, UBE4B, FGFRL1, NBEA, MTUS1, AJAP1, ATXN2L, GPAA1, CLSPN, RAP1GDS1, FHIP2A, JMJD8, C9orf85, NCF1, PCGF5, CHD7, SMARCA4, GDAP2, AGO1, ZBTB41, POLE3, TANC2, TNKS, KDM3B, FAM219A, DLG5, CHD4, TOPBP1, STON2, FER, FAT1, BOD1L1, KBTBD3, CCDC88B, HERC2, FRMPD3, PALLD, LRP6, HELZ, GOLGB1, YWHAB, KIFC3, CHD1, LMTK2, OAF, POLK, LRP1, UBP1, FCHSD2, CEP192, ANOS1, PIK3R4, ARID3A, EXD2, WNK1, LACTB, MTF1, CDS2, RCBTB1, CEMIP2, HOOK1, ARFGEF1, BLTP2, ENGASE, ATP2B4, TRIP12, ITGB1BP1, OGA, MYO9B, ZSCAN29, SWT1, FBXO3, HIKESHI, OSGEP, GPATCH1, WDR44, GSAP, POLE, ITPR3, RAP1GAP2, TPM4, DOP1A, PTPRM, ACLY, SMC4, SLC35A5, CUL4B, TBC1D1, MSH3, ECPAS, PTPDC1, CENPF, CEP131, RAB29, MSH6, ANAPC1, MAP3K12, ANKRD27, CNOT1, TACC1, ZMYND8, FMNL1, TXNL1, WDR25, DAP, SUCO, NEDD4, TP53I11, USP48, HELZ2, SSH2, TRIM33, CEP350, ZZEF1, TNRC18, GFOD2, AHNAK2, TBC1D4, SH2B3, ZNF800, HIPK1, EIF2AK1, MID1, DIS3L, CCDC88A, FAM120C, AKAP9, SACK1H, ANKS6, IREB2, ZNF638, ASAP3, NDUFAF8, TRIP11, ARHGEF1, MDM4, SRSF10, MAP4K1, TAF2, ZNF260, TRANK1, BIRC2, STAT3, NCOA1, ITSN1, SHROOM3, BARD1, GGCX, SECISBP2, TTC3, ZBTB43, DPY19L1, NIPBL, CYFIP2, SPAG9, CKAP5, ABI2, PRKCA, MED13L, FOCAD, USP6NL, HMGCR, DEAF1, PTPRU, XBP1, ADNP, BBS4, STXBP5, ZKSCAN8, DCAF1, TIPARP, UBN1, B9D1, TENM3, CD55, CEP70, HIP1, RAD50, TBCD, HSPA9, ZNF446, MAPKAPK5, LRCH3, ZBTB38, FKBP4, ZNF609, KLHL9, MTR, CARS1, RBM25, TRAPPC9, RSRC2, USP47, ERAP1, TCOF1, MBNL1, CENPE, KAT6A, TYSND1, TEX15, ZNF562, PDE8A, RBL1, PCGF3, ATM, LSR, CENPT, PIN1, RIPK1, NF1, LRBA, ABCA1, ABCA2, TNRC6A, PIEZO1, OFD1, GABPB1, ZNF184, ZMYM4, AMER1, RYK, MPZL3, TET3, HEG1, CCNT1, VPS13D, PPM1A, ICE1, ERBIN, MSL1, FANCD2, ZBED8, HTT, ST14, NBAS, APAF1, CUL9, ASB13, N4BP2, PREPL, IQGAP2, DICER1, ARID1A, SLC16A14, SDHC, RPUSD3, SMARCA5, SLC39A6, POLA1, CHIC1, ERO1A, PIK3CB, SQLE, SZT2, DPP8, NCSTN, GPATCH8, SLC35D4, ZBTB40, SLC41A3

Column: 40164_2022_271_MOESM3_ESM.xlsx-Hoja1-Gene_Symbol
Caption: a scarcity of several exons. A bioinformatic analysis identified 1,859 unambiguous exons (Additional file **3**)  Additional file 3: Table S2. List of differential usage of exons from RNA-seq
Genes (849): TNIP1, PTPDC1, ATG2B, KDM2A, DOCK11, PIK3R4, MIDEAS, FAM76B, PPP4R3A, ARFGEF2, PTPRU, UQCRC1, SRBD1, DNAJC13, BLTP2, LAMC1, BPTF, SZT2, PCGF5, MAP1B, RAB11FIP2, ABCA7, ROCK1, HIP1, UBR3, CPD, MTR, STXBP5, TAF2, MAPK8IP3, NIPAL3, UTRN, LONRF1, MTCL2, APOBEC3B, GLI3, FRYL, RALGAPB, PPM1A, PHF3, CEP152, MYH9, UXS1, CARNMT1, GOLGA4, ASXL2, ATXN2L, URB1, EDRF1, EYA3, KIFC3, SMARCA2, GABPB1, NCSTN, PHIP, LRP6, KLF13, ST14, BIRC6, INTS2, NUP214, WDR26, ASCC3, CDK12, CEP164, HSPA9, PRRC2C, POLA1, INPP5F, QSER1, NEU1, ATXN2, PROS1, CPSF3, PSMA5, DYNC1LI2, ITSN2, CELSR2, PPRC1, HOOK1, GORASP2, SLC25A40, MED23, NELFCD, MYO5A, ZBTB40, PLEKHG4B, ARHGEF1, STX17, VPS13D, ZNF184, NFKB1, INTS4, ANKRD52, NCOA6, ASB13, ARHGEF2, RPUSD3, ISYNA1, AJAP1, ASPM, ANKRD27, FANCL, MYO9A, FBXO21, UBIAD1, ZFP69, CHIC1, AGO1, PFDN5, CAPN7, HNRNPAB, SF1, ORC6, ZNF121, FBXO3, MKI67, TAF1, ANOS1, FER, ENGASE, THADA, PRPF8, NUBP2, DNM2, SECISBP2, SPAG9, AHCTF1, FANCM, GDAP2, MSH6, CEP350, CNOT1, BOD1L1, TNKS2, HIKESHI, DGAT2, ZNF638, KAT6B, RANBP2, ANKS1A, CENPT, CEP192, NEMF, HTT, TEX15, CALM3, TSR3, ALCAM, MAST3, NEK4, PTPN13, MINDY1, PUM1, SSH1, KLHL9, CELSR1, PIGN, HUWE1, PRPF38B, NOTCH1, NEIL3, PIEZO1, ZMYND8, IMPA1, COPZ1, ZBED8, LMTK2, CLSTN1, RC3H2, DUSP6, ARHGAP25, LRBA, UBN1, SPTBN1, CRLF3, STON2, SLC39A6, CLSPN, ZSCAN29, STRN, FARP2, PLXNB2, SNX30, NCOA1, PYROXD1, KDM3A, DPY19L1, PBRM1, HEATR5B, SCAF4, LRRC42, SLC35A5, CIC, GGCX, MYH10, CUL4B, DIP2B, SCAPER, FCHSD2, TNKS, BIRC2, NSD1, SH3BGRL2, TXNDC11, SCN3A, FAT1, MRPL19, KRAS, RASSF3, CARMIL2, TXNL1, DCAF5, TMEM64, PDCD6IP, PTPRM, HNRNPDL, RAB29, PIK3CB, IQGAP1, MBNL1, FRMPD3, GALNT3, OSBPL3, USP24, SWT1, PLEC, CC2D1B, ZBTB21, PUM2, NECTIN3, PKP2, CHD8, C9orf85, LAMP1, TTC3, CYFIP2, PTPRE, IGF2R, SRSF10, NIBAN1, SFXN2, ECPAS, MGAT5, B4GALNT1, CKAP5, TSPAN17, EFL1, STYX, ACLY, LTN1, NPC1, TRANK1, WWC3, LRRFIP2, FYCO1, SNF8, PPP1R9B, RYK, ZNF106, SHISA5, CCDC43, HMGCR, ATOSA, CEP295, DENND4A, IFT81, NUP155, TP53BP1, DIPK2A, POLQ, PKNOX1, NBAS, SYNM, HSPA4L, CRYBG3, DDX24, CUL5, CEP290, ZNF609, SEC23B, FKBP4, N4BP2, STAT3, KCTD6, PDE3B, ERC1, HNRNPH3, CDS2, NARF, GCC2, ATP11C, HERC2, UBE3A, UROD, ATP2B4, ADA, OGA, HSPA14, MED13L, LAMTOR4, MIA3, BTAF1, YWHAB, PTPRF, TBC1D1, EIF4G1, TRPM7, ALMS1, IGSF3, ABCC1, ZGRF1, CHD6, USP40, TRAPPC9, PLXNA1, MCUR1, MYO6, SHROOM3, KIAA0586, PDS5B, RIF1, TOPBP1, ITGB1BP1, NUP205, CUL9, AQR, FLNB, ARID4A, SLC35F2, DAP, BLTP3A, PIN1, CDON, PSME4, RIPK1, ABCA2, ISG20, SFMBT2, MZF1, COLGALT2, LSR, GCLM, MED13, REC8, CARS1, LLGL2, TTC28, MSH3, RAPGEFL1, UNC13B, GPATCH8, COA1, OFD1, SRSF11, SNAPC3, PAM, VPS13A, CHD9, GNAS, EIF2AK1, TUT4, ADCY9, CRYZ, AKAP9, UBP1, SLC9A9, WDR25, EXPH5, PSMD1, RB1CC1, ARID1A, MX2, NEDD4, KBTBD3, KANSL2, CLBA1, EEIG2, TBCD, KIAA1671, PHRF1, MBD1, NUTF2, SIPA1L3, THBS3, MAPKAPK5, DYNC1H1, USF1, NKTR, SMCHD1, ZFP90, FBXW7, DHPS, SLC35D4, EHBP1, TYSND1, GPAA1, SPTAN1, PKD1, DDX20, ZYX, ATP8B2, LRRC14, MARK3, BCOR, NBEAL2, TTC14, FAM91A1, HSDL2, CNOT4, IQGAP2, RNH1, TLK2, CNOT8, RC3H1, GUK1, STAG1, SLC41A3, ATP1A3, NCAPD2, DSTN, CPEB2, TMEM131, ACVR1B, NAGK, SACK1H, ZFC3H1, PREPL, JMJD1C, WAPL, ZNF205, NCOR1, CPNE8, INPP5B, NLRC3, ZNHIT1, WNK1, NDUFAF8, CREBBP, ZHX3, LRIG3, NPAT, RAPGEF5, MDC1, ERAP1, BBS4, FANCI, CEMIP2, ZNF641, AGTPBP1, RAP1GAP2, NIPBL, ZNF532, KMT2C, POLK, CENPF, SCN9A, ATM, PARP8, DSTYK, CSK, ZFYVE26, COL6A2, EXD2, SENP6, GAR1, KNL1, HIPK2, TIPARP, NEK1, USP48, PRRC2B, KIF23, AHI1, ERBIN, KATNIP, CTCF, CHD4, DOCK6, ABCC10, IRAK4, REST, ICE1, TCERG1, KANSL3, CCNT1, PPM1M, ERO1A, BANK1, DOCK9, NUMA1, CACUL1, ZNF446, FLII, AMER1, WDR44, SNX1, ZBTB4, NAA25, KDM6B, CMTM3, PIK3C2B, SETX, HMBOX1, ZBTB10, BCLAF1, PCNT, PCNX1, DLG5, AHNAK2, MDM4, ANKRD17, ZNF260, RNF40, DIP2C, LZTS3, NLE1, KAT6A, PLXND1, EMILIN1, TMCC1, EIF2AK4, ZMYM4, ABI2, ITPR3, MEGF8, USP13, TENM3, SSH2, UGGT1, ABCA1, RAD50, DMXL1, ITSN1, MTF1, NFATC2, EPG5, JAK1, SREK1, MALT1, PPP1R13L, CCDC88A, PPIG, TMEM229B, LRP1, TMEM132A, CRELD2, PPP1R12A, LLGL1, RNF20, CUL3, SNX27, HEXD, HPS4, B3GALT1, CNOT6L, R3HDM1, KMT2A, SPA17, MTOR, ITGA4, SPEN, OTUD4, ARID3A, ANKRD11, MIB1, USP6NL, NBEA, PHF19, DIAPH3, HTR7, EXOC7, FAM168B, SKIC3, TTC31, TCOF1, VPS13C, SDHC, SEMA4B, REV3L, ANAPC1, FHIP2A, MFGE8, RCBTB1, MYO9B, CEP170, TNRC6A, XPO6, DCXR, FMNL1, AFF4, CCDC136, RUSF1, MAP4K1, HNRNPA1, LRPPRC, ZDHHC5, SEC16A, FAM219A, USP47, BLTP1, MGA, POLE, NCF1, DIS3L, CENPE, POLR1A, TRIP11, XRN1, MYBBP1A, HIPK1, DSG2, TLE3, AP1G1, DST, TET3, ZZEF1, PRKD3, SMARCA4, COX20, FAIM, TP53I11, FLNA, TMEM33, RNF146, BAZ1A, MSL1, MPZL3, APAF1, UBR1, ATG16L2, CNTRL, ZBTB43, UBE2J2, RAPGEF4, INPPL1, MARF1, SMC4, MED1, GMIP, ARPC5L, HECTD3, RUFY3, TRIO, KDM3B, FGFRL1, INO80, EP400, CPE, HAUS6, CEP131, ARID2, TCAF1, PIK3CD, ADGRA2, SIPA1L2, THOC2, HEG1, LACTB, UBE2N, PCM1, VPS13B, PALLD, CBX6, GYS1, MRRF, GPATCH1, SH2B3, BIN1, CAMK2G, AFAP1, XIAP, JMJD8, TNRC18, ANKRD26, DOCK8, TOP2A, KIDINS220, SMARCD2, SLC25A14, SCAF11, SMARCA5, DICER1, ZBTB41, CPNE3, RBM39, DCAF6, PRKCA, POC5, RELL1, MAP3K12, SOS1, DEAF1, TRERF1, EML6, RBL1, GPS1, WASHC5, CAMTA2, SSB, MID1, MAP4K5, YIF1A, TBC1D4, USP12, TRIM33, SHOC2, CHD1, PHLPP1, RAP1GDS1, DESI1, PRKDC, COX10, MTHFR, ATR, GAPVD1, UBA6, IGHMBP2, OAF, ENPP4, ITGA6, OSGEP, DOP1A, TASOR2, IREB2, MYCBP2, NSD3, RBM25, POM121, ASAP3, ANO6, CEP126, TANC2, NUSAP1, BARD1, PRR14L, HECTD4, CROCC, NBPF1, ZNF266, PRKCB, MATR3, MTUS1, TIAL1, FBXO11, NUP37, USP34, FAM120C, XBP1, SIN3A, RERE, IQCE, ADNP, AKAP13, GOLGB1, HERC1, CEP70, ATRX, ZNF562, ZBTB38, SLC16A14, ZEB1, CD55, MON2, SON, CDC42BPA, IKZF1, ZKSCAN8, WDFY3, TAF8, GSAP, SYNE1, CARM1, TRAPPC8, ZNF646, PTPRK, SMC6, FANCD2, CTDP1, FKTN, TRIP12, TMTC1, SCRN1, DTNA, ACAP3, GFOD2, TPM4, HELZ2, CHD7, PCGF3, DCAF1, CUX1, ZC3H13, WDR90, GREB1, KNTC1, DPP8, B9D1, KIF3A, CCDC88B, ALS2, RABEP1, LRCH3, SETD2, RDH10, UBE4B, RSRC2, RBL2, SQLE, GGA1, TULP4, FAM161A, ANKS6, POLE3, TRPS1, OTUD5, TACC1, UTP20, HECTD1, MED14, FERMT1, UBR2, TEP1, MDN1, FOCAD, LATS1, ITGA3, ARFGEF1, ZNF800, SLC35F1, NF1, CLASP2, RICTOR, SUCO, IPO5, AKT1S1, PLAAT3, PDE8A, SLC10A7, MTCH1, EEF1D, TRIM62, MOV10L1, BHLHA15, TUG1, RNF213, HELZ, UBR5, LIG1

Column: 40164_2022_Article_271.nxml--Gene_symbol
Caption: validation those exhibiting the greatest FC between the control samples and those treated with IRE**1**  Selected putative IRE1 substratesATMVPS13CBIRC6KMT2CHUWE1RICTORCDK12CENPFVPS13DGOLGB1FAM168BATRAKAP9NOTCH1PCM1UBR2KLF13mTORDICERXRN1CUL9UBE4BPSME4CUL4BUBR3UBA6IKZF1PSMD1CUL5ERAP1PRDM1IRF4
Genes (30): UBA6, XRN1, PSME4, FAM168B, ATR, CENPF, GOLGB1, BIRC6, VPS13C, PSMD1, VPS13D, UBR2, CUL9, HUWE1, UBE4B, AKAP9, KLF13, IKZF1, IRF4, KMT2C, NOTCH1, CUL4B, RICTOR, ERAP1, ATM, CUL5, PCM1, PRDM1, UBR3, CDK12
